Gene lists read by software from the paper's tables and supplementary files (Rummagene). Names were converted to human gene symbols, whatever the organism studied; row order is not kept.

Genes (5): EID2B NEGR1 PITX2 SLU7 WDR47
Column: ol-19-02-1157.nxml--Gene_ID
Caption: Ago CLIP-seq Data. LINC01140 and PITX2 share miRNA families, such as miR-200c and miR-200b (**Table I**)  The ceRNA interaction network of LINC01140 in humansPITX2WDR47EID28NEGR1SLU7

Paper: PMC6955654
